Gene lists read by software from the paper's tables and supplementary files (Rummagene). Names were converted to human gene symbols, whatever the organism studied; row order is not kept.

Genes (26): ALDOB ANPEP APOB CANX CD74 CEACAM5 CEACAM6 DMBT1 EIF4EBP2 GBP1 GDA H1-5 IGL LAPTM5 LGALS4 MMP2 OLFM4 PSME2 REG1A REG1B SERPINA1 SLC5A1 SRGN TDP2 TGOLN2 UGT2B17
Column: JGH-27-1083.nxml--Genes_symbol

Genes (28): ANPEP CANX CD74 CEACAM6 CLCA1 CTSS DMBT1 EEF1A1 EIF4EBP2 ITGB1 LRRC25 MACF1 MAN1A1 MMP2 MUC17 NRF1 OTUD4 PABPC1 PLS1 PSME2 PTMA SERPINA1 SF3B1 SLC5A1 TDP2 TGOLN2 TUBA1B XRN1
Column: JGH-27-1083.nxml--Gene_symbol

Genes (74): ADGRL1 ALDOB ANPEP APH1A APOB APPBP2 BAIAP2L2 CANX CAP1 CD74 CEACAM5 CEACAM6 CLCA1 CLIP1 CRIM1 CTSS DDC DMBT1 DNAJC5 DOCK9 EEF1A1 EIF4EBP2 EVL GBP1 GBP3 GDA GUF1 H1-5 HLA-DRA HNF4G HSD11B2 IGL ITGB1 LAPTM5 LGALS4 LRRC25 MACF1 MAN1A1 MARK3 MMP2 MUC17 NACA NRF1 OLFM4 OTUD4 PABPC1 PARP9 PLCB3 PLS1 PRKAA1 PRKCSH PSAP PSME2 PTMA RBM17 REG1A REG1B RESF1 SARAF SCP2 SERINC5 SERPINA1 SF3B1 SLC17A7 SLC26A3 SLC5A1 SRGN STOM TDP2 TGOLN2 TUBA1B UGT2B17 VAV2 XRN1
Column: JGH-27-1083-s003.doc-1-Gene_symbol

Paper: PMC7167032
